Paper: PMC6366991
Gene lists read by software from the paper's tables and supplementary files (Rummagene). Names were converted to human gene symbols, whatever the organism studied; row order is not kept.

Column: aging-11-101748.nxml--Gene_symbol
Caption: We classified genes into four functional groups highly relevant for neurogenesis: actin cytoskeleton (Supplementary **Table 1**)  Expression changes of cell cycle-, chromatin remodeling-, neuronal development-related genes regulated by 3,4,5-tricaffeoylquinic acid (TCQA)CERKLTPRSMC4RSF1DYRK2RIF1PLGLBTACC3ANAPC7DSCC1PLK4MCM4HUS1SETD8ATRXBAZ1AKDM5ANCOR1BAZ1BKCNQ1SKIGLIS3ARID2RUNX1T1GNB4CHD4MYSM1SPENZEB1BMP5BMPR2RORASMAD5NBEALRRTM1NEUROD1
Genes (35): ANAPC7, ARID2, ATRX, BAZ1A, BAZ1B, BMP5, BMPR2, CERKL, CHD4, DSCC1, DYRK2, GLIS3, GNB4, HUS1, KCNQ1, KDM5A, KMT5A, LRRTM1, MCM4, MYSM1, NBEA, NCOR1, NEUROD1, PLK4, RIF1, RORA, RSF1, RUNX1T1, SKI, SMAD5, SMC4, SPEN, TACC3, TPR, ZEB1
